Paper: PMC12254832
Source: Rummagene, which extracts columns of genes from supplementary tables. Genes are given as human symbols even where the study used another organism, and not in the table's order.

Column: v1.xml-Table_2-Biomarker
Genes (5): B2M, HAVCR1, IL18, LCN2, SPP1
